Paper: PMC6688240
Gene lists read by software from the paper's tables and supplementary files (Rummagene). Names were converted to human gene symbols, whatever the organism studied; row order is not kept.

Column: 13287_2019_Article_1364.nxml--Unnamed_0
Caption: the expression levels of different melanocyte markers using GAPDH as a normalizing gene (Table **1**)  Primers used for qRT-PCRMC1RMITF-MMITF-TPAX3PAX6PMELSOX2SOX10TRP2TYRIL-6TGF-β1GAPDH
Genes (9): GAPDH, IL6, MC1R, PAX3, PAX6, PMEL, SOX10, SOX2, TYR
